Paper: PMC5836823
Gene lists read by software from the paper's tables and supplementary files (Rummagene). Names were converted to human gene symbols, whatever the organism studied; row order is not kept.

Column: 12864_2018_4480_MOESM2_ESM.xlsx-Venn_for_DAVID_Wistar_vs_OXYS-Unnamed_8
Caption: categories and pathways as described in Methods. According to DAVID, at the age of **2**  The file contains a Venn diagram for significantly differentially expressed protein-coding genes associated with cerebrovascular function. (XLSX 217 kb)
Genes (12): ADORA1, ABAT, PROZ, STXBP1, EPHX2, SEPTIN5, STXBP3, HPS1, ANXA8, NPY, ANXA5, APLN

Column: 12864_2018_4480_MOESM2_ESM.xlsx-Venn_for_DAVID_Wistar_vs_OXYS-Unnamed_9
Genes (6): ANGPT2, LOX, DLL4, CCN2, COL1A1, COL1A2

Column: 12864_2018_4480_MOESM2_ESM.xlsx-Venn_for_DAVID_Wistar_vs_OXYS-Unnamed_10
Genes (54): PTGS2, HEPH, TWSG1, ANK1, FLT1, NHEJ1, C1GALT1, FECH, VEZF1, DOCK2, CARTPT, SPTA1, ROGDI, CAV1, MEN1, SRF, CRIP2, ZMIZ1, DICER1, DCLRE1C, TESC, CDH2, NTRK1, PTPN22, PLCG2, GPI, EDN3, LIG4, CD3E, WARS2, COL18A1, SEMA5A, TPD52, NR2F2, CDH5, ITGA1, CD28, HEY2, ERCC1, FLI1, LAMA4, CDK6, PPP3CB, ZCCHC2, CD4, ITGAV, HTR2C, TEK, SOX6, NPY1R, RECK, ITGA4, PLPP3, JUNB

Column: 12864_2018_4480_MOESM2_ESM.xlsx-Venn_for_DAVID_Wistar_vs_OXYS-Unnamed_12
Genes (7): AGT, PTGS1, PCSK5, GAA, BDKRB2, P2RX4, NOS1

Column: 12864_2018_4480_MOESM2_ESM.xlsx-Venn_for_DAVID_and_KEGG_Age-Unnamed_2
Genes (15): CDC42, NPY5R, STAT1, GUCY1A2, APLN, TAC1, PLA2G4E, CYP11B2, TPM1, RAF1, ZCCHC2, VASH1, MMP2, PLA2G5, NPY

Column: 12864_2018_4480_MOESM2_ESM.xlsx-Venn_for_DAVID_and_KEGG_Age-Unnamed_3
Genes (17): VEGFC, ROGDI, SERPINE1, NTS, SPTA1, CFTR, PLA2G2C, ALDH1A2, EPHA2, DLL4, PRKX, ADRB2, MYLK, CD3E, MAPKAPK3, NOTCH1, CD24

Column: 12864_2018_4480_MOESM2_ESM.xlsx-Venn_for_DAVID_and_KEGG_Age-Unnamed_4
Genes (27): MEN1, NFAT5, RAMP1, SMAD5, FLI1, MYH11, ANGPT1, NPY1R, TGFBR3, PPP3CB, P2RX4, TEK, WARS2, HTR2A, MAP2K2, ITGA4, TGFB2, CACNA1B, GPI, CALD1, GCLM, AGT, TWSG1, DICER1, CRIP2, PTGS2, LIG4

Column: 12864_2018_4480_MOESM2_ESM.xlsx-Venn_for_DAVID_and_KEGG_Age-Unnamed_5
Genes (30): CSF1R, EFEMP2, G6PD, RAC2, CD22, IL15, SERPING1, TACR1, CD44, ID1, COL18A1, CSF3R, NRG1, CALM2, P2RY12, HTR2C, SHH, PLCG2, F3, CACNA1C, PLA2G6, BCL3, LILRB3, THPO, IL2RA, CD38, ITGAM, NR2F2, CD74, SPN

Column: 12864_2018_4480_MOESM2_ESM.xlsx-Venn_for_DAVID_and_KEGG_Age-Unnamed_6
Genes (33): MAPK11, PRKCE, NOS1, CASR, CALM1, COL5A1, MECP2, WNK1, PTPRJ, PDGFRA, ADCY9, MAP2K1, F12, EPAS1, NF1, MAPK1, ACVR1, HIPK2, EDNRA, MIB1, C3, NRAS, GLI3, IRF1, CTNNB1, ITPR1, NOTCH4, BMPR2, HHIP, EDNRB, PLA2G3, IGF1, ROCK2

Column: 12864_2018_4480_MOESM2_ESM.xlsx-Venn_for_DAVID_and_KEGG_Age-Unnamed_8
Genes (5): MNAT1, NAMPT, PLXND1, CITED1, ITGAV

Column: 12864_2018_4480_MOESM2_ESM.xlsx-Venn_for_DAVID_and_KEGG_Age-Unnamed_9
Genes (8): CCN2, ITGA7, GJA5, ADCY4, SSTR2, PLEK, APOLD1, HMCN1

Column: 12864_2018_4480_MOESM2_ESM.xlsx-Venn_for_DAVID_and_KEGG_Age-Unnamed_13
Genes (46): FLT3, SGPL1, VASH2, BCL10, IL6R, CDH13, GAA, COL4A3, SERPINF1, CACNA1G, ANXA2, TNNT2, NFATC2, BAK1, ELN, NTRK1, ANPEP, PRKCQ, RHOC, CD9, GATA2, ADCY6, PLPP3, NSDHL, LOX, GJA4, PKNOX1, NMUR1, ANGPT2, FKBP1B, ALOX5, CXCR4, AKT2, PRKG1, MAPK14, ITPR2, DHCR7, NOS3, MYH7, ADRB1, SPHK1, CASP9, GNA11, TIE1, CSF1, OXTR

Column: 12864_2018_4480_MOESM2_ESM.xlsx-Venn_for_DAVID_and_KEGG_Age-Unnamed_14
Genes (84): ZMIZ1, PPP1R12B, EGFR, VEZF1, NRP1, PDE1A, AMOT, HSPB1, PDE4D, PROX1, WNT2, GPR183, PPP1R14A, CRKL, GJA1, GNAS, SLC37A4, ZFAND5, GUCY1A1, ZFPM2, C1GALT1, NUCLEOLIN, PRKACB, ARHGEF12, ADCY5, ITGA1, BLOC1S3, ROBO1, PDE5A, GNA13, GPX1, TGFBR1, NCOA6, SLC25A38, CHRNA7, MAPK12, TACR3, HDAC7, ABAT, TPD52, PRRX1, SEMA5A, RPL22, RAMP2, KRAS, ERCC1, NPR3, NFATC3, TESC, PIK3R3, HCLS1, PPP1CB, BAX, RPS6, RPS14, SMTNL1, HIF1A, PRKCB, IRF8, NDST1, PCSK5, HPS1, SOX6, PTEN, CD37, IL3RA, SEPTIN5, BAD, PPP1R12A, AKT3, GNAQ, FOXO1, CAMK2D, ATP7A, QKI, EFNB2, RBPJ, GUCY1B1, JMJD6, JUNB, CHRM3, SMO, ITGA6, CDH2

Column: 12864_2018_4480_MOESM2_ESM.xlsx-Venn_for_DAVID_and_KEGG_Age-Unnamed_15
Genes (12): CDH5, ACE2, ARHGEF1, KDR, SEMA3C, HSPG2, LAMA4, FLT1, EDN3, COL1A1, CAV1, COL3A1

Column: 12864_2018_4480_MOESM2_ESM.xlsx-Venn_for_DAVID_and_KEGG_Age-Unnamed_16
Genes (14): CALCRL, PLCB4, PRKCG, CAV2, EFNA1, RTN4, COL1A2, ACTA2, ARHGAP24, BGN, PPP3R1, SOD2, IRAG1, MME

Column: 12864_2018_4480_MOESM2_ESM.xlsx-Venn_for_DAVID_and_KEGG_Age-Unnamed_17
Genes (10): ADCY2, NTRK2, KIT, NPR2, IGFBP5, HIPK1, ANXA5, SLIT2, BCL2, ADCY1

Column: 12864_2018_4480_MOESM2_ESM.xlsx-Venn_for_DAVID_and_KEGG_Age-Unnamed_18
Genes (9): ADRA1A, COL4A2, VEGFA, TGFA, ANGPTL4, ZAP70, PXN, ADRA1D, TACC3

Column: 12864_2018_4480_MOESM2_ESM.xlsx-Venn_for_DAVID_and_KEGG_Age-Unnamed_19
Genes (10): MEF2C, BRAF, PRKCA, PLCB1, DRD5, F2R, DLG1, PLCG1, THBS1, TRAF6
